Source: Rummagene, which extracts columns of genes from supplementary tables. Genes are given as human symbols even where the study used another organism, and not in the table's order.

Genes (12): AEN, BAX, BBC3, CDKN1A, DGLUCY, EDA2R, EPHX1, GDF15, LIF, MMRN2, PHLDA3, RPS27L
Column: mmc10.xlsx-Table_S18-Supplementary_Table_18_List_of_p53-regulating_genes_whose_expression_was_significantly_associated_with_p53_status_in_human_tumors
Caption: p53-induced genes were significantly decreased in cancer tissues with p53 mutation (Fig. 6A and **Table S18**)  Table S18List of p53-regulating genes whose expression was significantly associated with p53 status in human tumors

Genes (8): BAX, BBC3, DGLUCY, EDA2R, GTSE1, MMRN2, PHLDA3, RPS27L
Column: mmc10.xlsx-Table_S18-Unnamed_1

Genes (13): CDKN1A, EDA2R, EXOC4, INKA2, LTC4S, MDM2, MGMT, PHLDA3, PIERCE1, PLK2, SULF2, TNFRSF10A, TP53INP1
Column: mmc10.xlsx-Table_S18-Unnamed_2

Genes (10): AEN, APCS, BAAT, BAX, CDKN1A, EDA2R, HP, ITIH4, MBL2, PHLDA3
Column: mmc10.xlsx-Table_S18-Unnamed_3

Genes (6): AEN, CDKN1A, EDA2R, GDF15, MGMT, TP53INP1
Column: mmc10.xlsx-Table_S18-Unnamed_4

Genes (9): AEN, BAX, BBC3, CCNG1, DGLUCY, EDA2R, GLIPR1, PHLDA3, TP53INP1
Column: mmc10.xlsx-Table_S18-Unnamed_5

Genes (18): AAAS, AEN, BAX, BBC3, DGLUCY, EDA2R, FFAR4, GDF15, IFI27L2, INKA2, MDM2, PHLDA3, PIERCE1, PLK2, RPS27L, SESN2, TNFRSF10A, ZMAT3
Column: mmc10.xlsx-Table_S18-Unnamed_6

Genes (20): AEN, BAX, BBC3, CCNG1, CDKN1A, CPM, DYRK3, EDA2R, EPHX1, FAS, FOXJ1, LACC1, MDM2, MMP2, NEIL2, NME5, PIERCE1, POLK, TMEM178A, ZMAT3
Column: mmc10.xlsx-Table_S18-Unnamed_8

Genes (5): DEF6, EDA2R, FAS, ICAM1, SESN2
Column: mmc10.xlsx-Table_S18-Unnamed_9

Genes (22): CCNG1, CDKN1A, CNN1, COX6B2, CYP2E1, DGLUCY, EDA2R, FBXW9, GAS6, GDF15, MASP2, MDM2, MGMT, MMRN2, PHF11, PIERCE1, POLK, RPS27L, SCNN1A, SESN2, SLC19A2, TP53INP1
Column: mmc10.xlsx-Table_S18-Unnamed_10

Genes (21): ASF1B, BIRC5, C19orf38, CCR2, CD48, CD8B, CDCA3, DUSP2, HCST, ITGAE, JCHAIN, KLRD1, MKI67, PCLAF, RAC2, RACGAP1, RNASE6, RRM2, S100A4, TK1, TOP2A
Column: mmc10.xlsx-Table_S18-Unnamed_12

Genes (9): ADGRE3, ASF1B, BIRC5, ITGAE, PCLAF, RACGAP1, RNASE6, RRM2, TK1
Column: mmc10.xlsx-Table_S18-Unnamed_13

Genes (67): ARHGEF39, ATP2B2, AURKB, BIRC5, CCNB2, CDCA5, CDKN3, CENPA, CENPE, CENPI, CEP55, CIP2A, CKAP2L, CKS1B, COPZ2, DHCR7, DLGAP5, E2F1, ECRG4, FBXO5, FEN1, FOXM1, GMNN, H2AX, HIRIP3, HMGB2, HROB, IL13RA2, IQGAP3, KIF11, KIF18B, KIF20A, KIF22, KIF2C, KIF4A, KNSTRN, LIPG, LMNB1, MCM2, MCM3, MCM5, MCM6, MIS18BP1, MKI67, MTHFD2, NCAPD2, NDC80, NEIL3, NRM, NUF2, P3H1, PIMREG, POLD2, POLE2, PRRX2, RACGAP1, RAD51AP1, RCN3, SACK1D, SERPINH1, SKA3, SPAG5, SRM, TACC3, TROAP, TUBA1B, TUBA1C
Column: mmc10.xlsx-Table_S18-Unnamed_20

Genes (172): ADCY7, AGAP2, ANKRD37, ARHGAP25, ARHGAP30, ASF1B, AURKB, B3GNT5, B4GALNT1, BCL11A, BCL11B, BIN2, BIRC5, BTK, CARD6, CARMIL2, CCNA2, CCNB1, CCNB2, CCR9, CD2, CD226, CD247, CD28, CD3D, CD3E, CD3G, CD5, CD53, CD6, CD7, CD72, CD74, CD8A, CD8B, CD96, CDC20, CDCA3, CDCA8, CDT1, CENPA, CEP55, CHST3, CIITA, CRLF3, CSK, CTLA4, CTSW, CXCR3, CXCR4, CXCR6, DOCK2, DOK3, DUSP2, E2F2, ETS1, EVI2B, FCHO1, FERMT3, FMNL1, FXYD5, GPR171, GPR174, GPR183, GRAMD2B, GRK6, HAAO, HLA-DMA, HLA-DOA, HLA-DOB, HLA-DQA1, HLA-DQB1, HMGB2, ICOSLG, IKZF1, IKZF3, IL12A, IL17RA, IL21R, IL27RA, IPCEF1, ITGAE, ITGB7, ITK, JAKMIP1, KCNAB2, KCNN4, KIF11, KIF21B, KIF23, KLHL6, KLK8, KLRD1, KMO, LAX1, LBH, LCK, LCP1, LIMD2, LMNB1, LPXN, LTA, MALT1, MAP4K1, MAP4K2, MATK, MCM5, MKI67, MOB1A, NCAPD2, NDC80, NKG7, NRM, NUF2, NUP210, NUSAP1, PBK, PCLAF, PIK3CD, PIM2, PLCG2, PLK1, POU2AF1, POU2F2, PRC1, PRKCQ, PTPN22, PTPN7, PTPRC, RACGAP1, RASSF5, RBM38, RCSD1, RHOF, RIN3, RRM2, RUBCNL, RUNX3, SAMD3, SBK1, SELL, SH2D1A, SH2D2A, SH3KBP1, SIGLEC10, SIT1, SLA, SLAMF1, SLAMF6, SLC25A53, SMC4, SPIB, SRPK3, ST6GAL1, STAT4, STK17B, STMN1, SYK, TAGAP, TK1, TLR1, TMEM71, TOP2A, TOX, TRAF3IP3, TRIM59, UBASH3A, UBE2C, UHRF1, UNC13D, XKRX, ZC3H12D
Column: mmc10.xlsx-Table_S18-Unnamed_22

Genes (146): ADGRB1, ADORA2B, AEN, AIFM1, AIFM2, AK1, ALDH4A1, APAF1, ATF3, BAD, BAX, BBC3, BDKRB2, BID, BIRC5, BNIP3L, BTG2, CASP1, CASP8, CCNG1, CCNK, CD82, CDIP1, CDKN1A, CHEK1, CKAP2, CLCA2, CLIC4, COL4A1, CPT1C, CRYAB, CST3, CTSD, CX3CL1, CYP4F3, DDIT4, DDR1, DKK1, DRAM1, DUSP1, DUSP11, DUSP2, DUSP5, DUSP6, EDA2R, EGFR, EI24, EIF2AK2, EPHA2, FAS, FBXW7, FDXR, GADD45A, GDF15, GLS2, GPX1, GSDME, ICAM1, IER3, IER5, IGFBP3, IGFBP7, IRF2BP2, IRF5, IRF7, ISCU, ISYNA1, KITLG, KLLN, KRT15, LASP1, LCE1A, LCE1B, LCE1C, LCE1E, LCE1F, LIF, MDM2, MLH1, NCF2, NDRG1, NINJ1, NLRC4, NOTCH1, PADI4, PCBP4, PCNA, PDRG1, PERP, PHLDA3, PIDD1, PIERCE1, PKD1, PLK1, PLK2, PMAIP1, PML, POLD1, PRDM1, PRKN, PSRC1, PTEN, PTK2, PTP4A3, RAP2B, RBM38, RCHY1, RGS14, RHOC, RNF144B, RPS27L, RRM2B, S100A9, SAT1, SCN3B, SEMA3B, SEMA3F, SERPINB5, SESN1, SFN, SHISA5, SLC19A2, SLC2A9, SPP1, STAG1, SULF2, TAP1, TERT, TFAP2A, TFAP2C, TIGAR, TNFRSF10B, TP53AIP1, TP53I11, TP53I3, TP53INP1, TP53TG5, TRAF4, TRIM22, TRIM3, UNC5A, UNC5B, VCAN, VSIR, ZMAT3, ZNF365
Column: mmc5.xlsx-Table_S11-Supplementary_Table_11_List_of_p53_target_genes
Caption: genes (44.4%) were not significantly induced in any of the 24 tissues we examined (**Table S11**)  Table S11List of p53 target genes

Paper: PMC5478243
